Paper: PMC3129576
Source: Rummagene, which extracts columns of genes from supplementary tables. Genes are given as human symbols even where the study used another organism, and not in the table's order.

Column: 1471-2350-12-75.nxml--Name
Caption: Genotyping was performed for the 229 individuals. The results are summarized in Table **3**  Allele and genotypes frequencies in TMD and control groupsSHMT1TYMSTCNMTHFRCBSABCB1ATICBHMTDHFRGSTM1MTHFD1MTRMTRRRFC1ESR1DRD4SCL6A4
Genes (16): BHMT, GSTM1, MTHFD1, SHMT1, MTRR, ABCB1, ESR1, DRD4, SLC6A4, TYMS, MTR, CBS, RFC1, DHFR, ATIC, MTHFR

Column: 1471-2350-12-75.nxml--GENE
Genes (15): DHFR, TYMS, SHMT1, GSTM1, MTHFD1, MTHFR, DRD4, BHMT, ATIC, MTRR, MTR, ABCB1, RFC1, ESR1, CBS
